Gene lists read by software from the paper's tables and supplementary files (Rummagene). Names were converted to human gene symbols, whatever the organism studied; row order is not kept.

Genes (11): C6orf141 S100A13 H3-3A CTTN IGFBP5 SERHL2 AZGP1 VTCN1 SLITRK6 CRISP3 EFHD1
Column: ADVS-9999-e78141-s001.pdf-2-Unnamed_0

Genes (11): S100A11 PSMA6 CRISP3 S100A16 SLITRK6 S100A13 NUPR1 CEACAM6 IGFBP5 H3-3A SERHL2
Column: ADVS-9999-e78141-s001.pdf-2-Unnamed_2

Paper: PMC13658882
